Paper: PMC7956201
Source: Rummagene, which extracts columns of genes from supplementary tables. Genes are given as human symbols even where the study used another organism, and not in the table's order.

Column: ijms-22-02316.nxml--Variable; ijms-22-02316.nxml--Feature
Caption: expression levels in cell populations [33]. As can be seen in Figure 9 and **Table 5**  EMD and ED measures (computed from the ECDFs shown in Figure 9) between responders and nonresponders for CXCR3 and other nine markers. (Adaptive panel, Naïve CD4+ T cells, day 1)CXCR3CCR10CD73CCR6CD25ICOSCXCR5PD-1CD127CCR4
Genes (8): CCR10, CCR4, CCR6, CXCR3, CXCR5, ICOS, IL7R, NT5E
